Paper: PMC10816011
Source: Rummagene, which extracts columns of genes from supplementary tables. Genes are given as human symbols even where the study used another organism, and not in the table's order.

Column: ijms-25-01010.nxml-Table_A1-Regulated_DEGs_Gene_Name_Abbreviation
Genes (15): AURKA, BORA, CABLES1, CDKN1A, CENPA, CENPE, HJURP, HMMR, KIF18A, KIF20A, MDM2, NDC80, PIF1, PLK1, TUBB8

Column: ijms-25-01010.nxml-Table_A3-Regulated_DEGs_Gene_Name_Abbreviation
Genes (9): COL1A1, DDIT4, EFNA3, FGF1, ITGB6, LAMC2, LPAR5, PDGFB, PDK1

Column: ijms-25-01010.nxml-Table_3-DEGs_Gene_Name_Abbreviation
Genes (21): ANGPT4, CDKN1A, COL1A1, COL9A2, DDIT4, EFNA1, EFNA3, FGF1, GDNF, GNG4, ITGA2, ITGB6, KITLG, LAMC2, LPAR5, MDM2, PDGFB, PDGFRB, PDK1, PGF, SYK
